Source: Rummagene, which extracts columns of genes from supplementary tables. Genes are given as human symbols even where the study used another organism, and not in the table's order.

Genes (6): AMELY FOXA2 GPRASP2 MORF4L2 TCEAL3 UBE2A
Column: fnins-18-1400412.nxml-Table_4-Gene_Symbol

Paper: PMC11590066
